Paper: PMC6562818
Gene lists read by software from the paper's tables and supplementary files (Rummagene). Names were converted to human gene symbols, whatever the organism studied; row order is not kept.

Column: animals-09-00272.nxml--Genes_with_Common_SNPs_of_Low_IgY_Groups
Caption: genes, including transporter 2 (TAP2), AKT interacting protein (AKTIP) and TAP binding protein (TAPBP) (**Table 8**)  Genes with common SNPs to the high IgY groups or low IgY groups in proximal promoter or CDSCDSTAP1BF2BF1TRIM7
Genes (4): TAP2 TAP1 TRIM41 FOXG1
